Paper: PMC11478722
Gene lists read by software from the paper's tables and supplementary files (Rummagene). Names were converted to human gene symbols, whatever the organism studied; row order is not kept.

Column: nutrients-16-03248.nxml-Table_1-Gene
Genes (9): AGTR2 LIPC ADRB3 LGALS13 ACVR2A BAG6 RGS2 RGL3 ACE2
